Paper: PMC7847017
Gene lists read by software from the paper's tables and supplementary files (Rummagene). Names were converted to human gene symbols, whatever the organism studied; row order is not kept.

Column: 12935_2021_Article_1779.nxml--gene; 12935_2021_Article_1779.nxml--Ensemble_ID
Caption: and 12 mRNA were screened out. Seven independent LC prognostic indicators, including RFC4, ZWINT, UPF**3**  The detailed information of multivariate COX survival analysis of the selected prognostic mRNAENSG00000163918ENSG00000122952ENSG00000125351ENSG00000114503ENSG00000196839ENSG00000183431ENSG00000110768
Genes (7): GTF2H1 UPF3B ZWINT RFC4 NCBP2 ADA SF3A3
